Paper: PMC5790505
Gene lists read by software from the paper's tables and supplementary files (Rummagene). Names were converted to human gene symbols, whatever the organism studied; row order is not kept.

Column: oncotarget-09-3853.nxml--Staining_intensity
Caption: The cell lines K562, OCI-LY**3**  Frequency of immunolabelling of the six antigens of interest in K562, OCI-LY-3 and MDA-MB-23 cellsActinENDPASD1SSX2SSX2IPSurvivinWT1
Genes (5): ENG, PASD1, SSX2, SSX2IP, WT1
